Source: Rummagene, which extracts columns of genes from supplementary tables. Genes are given as human symbols even where the study used another organism, and not in the table's order.

Genes (23): CCL11, CCL2, CCL3, CCL5, CCL7, CSF2, CSF3, CXCL1, CXCL10, IFNG, IL10, IL13, IL17A, IL1A, IL1B, IL2, IL3, IL4, IL5, IL6, TGFB1, TNF, VEGFA
Column: supp_db13-0614_DB130614SupplementaryData.pdf-2-Unnamed_0
Caption: Supplementary Data

Paper: PMC3837064
